Paper: PMC9484769
Source: Rummagene, which extracts columns of genes from supplementary tables. Genes are given as human symbols even where the study used another organism, and not in the table's order.

Column: ijn-17-4293.nxml--Classification
Caption: OSCC region, focusing on their biochemical characteristics, expression patterns, and targeting strategies (Figure 1, **Table 1**)  OSCC-Associated Receptors That Have Been Used in Targeted TherapyCancer specific expressionαvβ6Folate receptorsCancer overexpressionPDL1c-MetGRPRPDPNSigma receptorsTfR1αvβ3SPARCLDLRCD44P-selectinCXCR4
Genes (9): CD274, CD44, CXCR4, GRPR, LDLR, MET, PDPN, SELP, SPARC
